Paper: PMC3021572
Source: Rummagene, which extracts columns of genes from supplementary tables. Genes are given as human symbols even where the study used another organism, and not in the table's order.

Column: mv-v17-70.nxml--Gene
Genes (9): GJA8, CRYGC, CRYBB1, CRYGD, GJA3, CRYBB2, CRYBA1, CRYAA, MIP
